Paper: PMC6817818
Gene lists read by software from the paper's tables and supplementary files (Rummagene). Names were converted to human gene symbols, whatever the organism studied; row order is not kept.

Column: 41419_2019_2057_MOESM5_ESM.xlsx-List1-Unnamed_1
Caption: Supplementary table 2
Genes (20): CASP8, PTCH1, MEN1, XRCC2, BLM, FLCN, CDK4, AXIN1, ATRIP, SHPRH, FANCG, PPM1D, PMS2, APEX1, MLH3, MSH3, RECQL, CEP57, ZNF365, BABAM2
